Paper: PMC9827562 (part 5 of 5)
Gene lists read by software from the paper's tables and supplementary files (Rummagene). Names were converted to human gene symbols, whatever the organism studied; row order is not kept.

Column: EMBR-24-e55345-s012.xlsx-SE_NEAT1-Unnamed_1
Caption: ARID1A and ARID1B, respectively, as compared to the scramble siRNA‐treated cells (Fig 5G; Dataset **EV6**)  Dataset EV6  Click here for additional data file
Genes (1009): PRC1 FAM193B CTNNBIP1 MAX ACADSB SECISBP2L AFF3 CENPU POLB YWHAZ DMKN NEU3 NFIB DDX39A PARL DRC4 ZNF691 HNRNPR EIF3K IFT172 ARPC4 CLDND1 FBXW11 CYP27C1 PLEKHG2 GSS NUCB2 PKM UBE2R2 CUTC PWWP2A KTN1 THTPA DNAJC10 MAPK8 TEX30 IMMP1L ENPP5 SON CARS2 TCOF1 SF3B1 PUSL1 PGLS HPS1 COCH ZSCAN20 DIP2B PDE8A HGS SCN5A XRCC3 RNF34 CCDC18 DNAJC19 COMTD1 DDX46 KMT2D ACYP1 FANCA EBF3 ARHGEF1 TMEM192 HSF4 NUP85 GUCD1 RANGAP1 EIF3M DCUN1D5 SNRK BTN2A1 ANKRD12 ZNF507 RPL17 SH3YL1 CDC25A PUF60 ANAPC10 AKAP8L PIKFYVE ECD FAM234A TMEM234 CD320 ZNF326 RDH13 TMCC1 U2AF2 RAD52 ASNS BECN1 PLEKHB2 MTA1 ZBTB38 ARL13B IDI1 SDR39U1 SLC35D4 ZNF92 FAM13B ARIH2 RBM41 VCAN SAP30BP MBIP NOP56 AGAP6 CAST FGGY FDPS DPM1 LUC7L3 ST3GAL5 INTS4 HNRNPH1 CHTOP ESRP1 RBM34 TRA2A SETD5 ELAVL2 KCTD15 HDAC1 CSPP1 FANCM EIF4A2 RAD51D SRRM2 CASK ANKRD26 EFCAB14 ADPGK ZNF394 TOP1MT SRP9 CEP164 BAG6 ELOC IFT20 TMCO6 TBC1D2B ARHGAP21 MYO5C ZNF714 TRA2B DCPH1 GOLGA4 TM9SF3 ELP2 NCOR1 U2SURP INF2 MICAL3 RIMKLB FERRY3 NEDD4L PREPL ZBTB1 RCOR3 TMEM106C RPE USP15 ATE1 AKIP1 SMARCC2 DCUN1D4 ENOPH1 IDH3A SHMT2 HTRA2 ZNF678 METTL22 RPS24 VPS29 DNM1L SLC4A11 OSBPL6 LMAN2L CANX FAM133B BTF3L4 LRTOMT TMEM94 TNIK RPUSD3 HNRNPA2B1 TGIF2 PAM CDK5RAP2 LRP12 FLNA MAGIX TRIP6 ADA UBA2 NEMP1 ABCC10 POLA1 APIP ETS2 CGREF1 ARID1B CDC45 MRPS18C MICU3 TET1 ASPM PPP1R1C HAPLN3 VCL PRKAG1 GATD1 WAC ARHGAP39 TM2D3 GINS3 SETD4 METTL26 VAPB PPP2R3C RPL7L1 ANKS3 EAF2 ARMC9 DTYMK EEF1D GCFC2 SLC44A1 ALG9 GUK1 TTLL7 PAK1IP1 FAM219B SPOP UBXN8 RBSN SZRD1 NOP58 CSRP2 CALD1 ZC2HC1A MCM8 DMAC2L DEMA1 ZMPSTE24 CC2D1B CHKA MON2 TRIM11 DEK LMBR1L DZIP1 NAA16 APPL1 GPS1 CDC16 MRPL48 NSRP1 ACIN1 TSPAN4 ARSJ HMGN1 ABRAXAS1 RBM5 SMARCA1 C11orf58 SPECC1L BUD23 NKTR VPS13D RUFY1 NSG1 LUC7L RLIG1 ZFAND6 EPHA10 PAIP1 WDR90 RUFY3 MATR3 MATK NREP FUS EWSR1 MEGF8 MPST GART BPTF MROH1 RNF10 TPP2 POFUT2 MLLT3 ZNF875 NPC1L1 CELF1 EXOC6 ATP9B SUN2 NR4A1 PPP3CB TMEM126A COG2 GSK3B GEMIN6 NDUFA5 ACOT9 ZNF529 GRB7 COBLL1 PYCR1 SEC22C CTNND1 NME4 RPRD2 ATP5F1C PXMP4 AGTPBP1 TRIM59 DCAF4 CDK7 MORF4L2 UBXN2A CSNK2A1 RAB25 SRSF1 CHCHD7 PSMC5 SPTAN1 MTMR10 P4HA1 TRMT2B DALRD3 ILF3 N4BP2L2 MUTYH CHRNA7 GTF2H2C ACAP3 NUP58 PPFIA1 NOD1 FOXP2 FBXO38 EXOC7 ZSCAN31 PVR MTNAP1 TET3 SRRT SPTLC1 ZNF280D NUF2 RFC5 ECT2 TEDC2 QARS1 CSNK1E METTL6 USP10 FAHD2B ALOX12B PRRC2C CHAF1A MELK SPG7 COA4 DCTD BCAS3 DAZAP1 POLDIP3 GPBP1 HM13 MTCP1 MARCHF8 LARP4 SLC38A9 ZNF707 NDUFV3 GATC KLHL8 CREM USP8 PPP4R3B TRMO LRR1 GNG2 CDCA7 TPRKB EIF3L SGCE FAAP20 TES ARHGEF12 DESI2 ERCC8 ABHD11 NADK PPM1A UBE2T SEC31B TMEM116 SAAL1 RTN3 TWF1 MRPS28 FIGNL1 AFF4 SAT2 TBL2 ZNF527 INSIG1 ABHD6 PPP1R35 ASL ZNF516 MACROH2A1 TMBIM6 NDRG2 CERT1 MYCBP2 LSM14A MAPK12 C1orf52 MAP4K2 FUZ ZSWIM7 NDRG1 RBM6 DCAF6 VPS39 DDX3X RPS9 THNSL2 SCOC ST3GAL1 PKD1 ASPSCR1 MYO5B CDC25B NDUFA3 TRMU USP32 BIRC5 SCRIB SKP1 TTC33 NOL8 CDIN1 TCTN1 ZBTB7B ANKRD49 MARK2 HNRNPD TRERF1 SRSF6 BCLAF1 POLE2 CAPN15 IL17RE PLEKHH1 ANKRD9 NEIL3 TNRC6C SLC9A8 ADGRE5 CCNL2 SLC38A2 DUS2 TRNAU1AP NDUFS4 IST1 SEPTIN2 HNRNPC CMC2 AFMID ENDOV SREBF1 EEF1B2 INO80E SPOUT1 NDUFAF5 PRKAA2 LAS1L PAQR3 SLC35B3 PRPF3 SLC25A23 PRKAA1 WDR35 SUPT20H FKBP10 ADCY6 SAXO6 DNM2 BDH2 MOK AURKB ATM UBE2A CENPC MTIF2 ARHGAP17 PRPSAP2 SMC4 C1orf35 PBX3 STX16 LACC1 CBLB SLC44A3 EAPP MRPL55 PPIL6 PEX26 COG7 FGFR1 KCTD20 EFR3A SYCP2L CHD6 HLA-DQB1 MMAB VWDE RCC1 COL13A1 VAPA ZC3H18 SAMD4B GET1 SPATS2L MCM3 PIGH MTRF1 ZC3H14 TMC6 AK2 BLOC1S5 PIEZO1 U2AF1L4 PISD EIF2AK3 STIM2 CHMP2B DPY19L2 PI4KB EEF2KMT TCERG1 ITGB1BP1 DGUOK WRAP73 MRRF PRDM2 RALY SNRNP25 KIAA1328 MGME1 C6orf141 PLD3 ANKRD6 ASPH AKT1 RBM25 DHX34 ANAPC16 PSAT1 DOP1A SEC11A GTF3C2 GBA2 FGFR1OP2 RSRC2 HLCS SGSH ISYNA1 TMEM70 MTFR1L GFM1 TARBP2 EOLA2 GALNT11 UBA1 IP6K1 OPA1 GMFB UQCRB UNK RTKN2 SNAPIN PPIL3 NQO2 DCLRE1B ZNF559-ZNF177 WDSUB1 PRPF39 NT5C2 BANP ARHGAP26 SF1 MVK ADGRL2 ZNF266 THEM4 MTHFD1 PATL1 ORAI2 CWC25 ANO4 DDX17 CHD8 AGTRAP RAB9A NDE1 LRRC75B MCOLN3 YWHAB ATP13A3 LATS1 EME1 ABI2 CTNS OARD1 FNBP4 PPFIA2 CLK4 ZKSCAN8 PAM16 NAXD ZNF300 FUBP1 SLC4A7 MAD2L2 MCRIP1 NRN1 ZNF618 KIAA0586 FMR1 ATG9A MFSD12 ZBTB49 THOP1 EIF3E DCTN4 ZNF655 BRD2 ELMOD1 PCBP2 KAT5 HLA-DMB PHLDB2 PFKP WHR1 PALM2AKAP2 MIX23 KXD1 ZNF778 ERLEC1 ZNF7 FCGRT ZBTB21 HYAL3 ERVK3-1 CENPX PDK3 ING3 UBE2G2 IKBIP PTS KHDRBS3 NAP1L4 MAN2B2 EPB41 PRPF40A FASTK WNK1 RBM23 CAPN7 ZCCHC10 INTS6L WDR45B FLRT3 DROSHA RHOT1 UBE2V1 RBM3 CDK16 ZBED8 TOP3B FGFR2 BAIAP2 CLN6 EML6 TPM1 ERP29 CDKN3 RNF8 DBR1 SMG7 EFCAB13 ZFR FAM227B DHX9 ELL2 NDUFAF6 ABCD4 FBXO9 PACRGL TBC1D32 MED17 TRIM41 RBM39 PRP4K LOXL3 CFAP119 PDK1 PNPLA6 NPEPPS MECP2 FIP1L1 TERF1 MBNL1 SNU13 CEP57L1 POGLUT1 ITGB3BP FHL2 FAHD2A EZH2 POP4 DUSP16 ZBTB24 FBXO28 TIMM50 FRMD5 ZNF559 VPS13A PXMP2 PREB ATAD3B CR2 NDUFAF7 APTX OXNAD1 RIF1 WDR73 ANKRD10 UBP1 POLG XKR8 CADM1 TIPIN PILRB SRSF11 SLC66A3 APLP2 NOL9 ZNF207 TRIM16 ARHGAP8 SFXN1 ECHDC1 PTPMT1 R3HDM4 CDAN1 OPTN OS9 ZNF615 ZNF639 UBE3A PACSIN2 SRSF3 MRPL46 DMAC2 CAPS2 FNTB VPS51 HEATR3 ISOC2 ASCC1 MOV10 ZNF782 SKA2 LGALS8 ABCA5 KLHL2 CENPT HMGN3 RBM4B POU6F1 MMS22L TIMCC ZC3H4 THUMPD1 PER1 CCDC34 SMARCAL1 HNRNPM TUFT1 TIAL1 SYNE4 HDAC7 TRMT11 YIF1A CEP57 ATP6V1H SRSF2 TUSC2 DDX5 ESYT2 PROSER1 FRG1 DNAJC7 HLA-F DEDD2 RDM1 KDM4C STK25 CD99L2 CRAMP1 KDM6A SMC6 TFAM TSFM APPL2 CDKL3 PARP8 UCK2 PSAP COPS3 C4orf36 SYTL1 MKI67 HMMR HNRNPDL CNOT2 CFAP68 GOLIM4 ANKMY1 ISL2 DNAAF2 ECHDC2 SAT1 NUP54 SLC35F5 CIAO3 DLGAP5 NARF SNRPA1 TBCE MAPK9 KIF23 NKD2 UNC119B PXYLP1 CANT1 NSD2 MYO5A NONO KIF9 WARS1 GLUL VPS26C ARID4B PHF11 DCLRE1C SEC61A1 XPO1 BBS4 UBL7 PWWP3A VEZT MARK3 ALKBH3 DOC2A NDUFS2 HNRNPAB ZNF711 SNX15 TMEM117 NTPCR ADAMTSL5 UBTF ZNF227 TBX18 THOC5 DPH7 HFM1 DDB2 ABHD14A SUOX HMGCS1 NPHP4 SMAD4 CARM1 NDUFS1 MSRB3 METTL13 SRSF7 UCHL5 TATDN2 PPP4R1 ZNF3 INTS3 ATP5F1A UAP1 MAGOHB SYT14 METTL27 SNRNP70 RAB1A GADD45A ANKRD37 RSRP1 CCT2 C2CD5 CHN1 ZNF195 PNISR SCMH1 CHEK1 NUMA1 EIF4H MARVELD2 CRIM1 ZC3H13 SLC29A1 TIMMDC1 UBXN6 CNOT8 ADGRB2 UCHL1 MPHOSPH9 TEAD2 BORA HNRNPA1 NUSAP1 AGRN MAP3K4 SETD6 FLVCR1 NEXN MRPL1 FAM222B MAZ GSDMB TMPO TSNAX DIS3 CAMTA1 ATAD5 BRD8 RAPGEFL1 PCM1 MYO19 OFD1 TDP1 SLC66A2 ACSL3 MYO1B BCOR BTBD3 TPCN2 CCDC91 MAP3K7 BMP1 CXXC1 PRELID3B XRN1 URI1 SLC39A9 ERCC2 PIGP FNIP2 EXOC1 FN3KRP VPS41 UQCC6 SREBF2 IRAK1BP1 ACSS1 ZNF611 PIGF CCND3 LARP1 GRB10 PHF20L1 CRTC1 SYNGR2 PRRX1 PSMD6 CPNE1 UBFD1 MARCHF7 DPYSL4 EMSY KRIT1 SLC25A29 MTERF4 SLC50A1 COPS5 FKBP7 POLG2 ZFAND1 LAMP2 AP1S2 FANCL MLH1 ARFGAP1 CBY1

Column: EMBR-24-e55345-s012.xlsx-SE_NEAT1-Unnamed_2
Caption: ARID1A and ARID1B, respectively, as compared to the scramble siRNA‐treated cells (Fig 5G; Dataset **EV6**)  Dataset EV6  Click here for additional data file
Genes (1010): PRPF39 PXMP4 U2SURP KIAA1328 TIMM50 ADGRE5 LMBR1L NSRP1 TMCO6 NUP58 MCRIP1 DHX34 EEF1B2 INTS4 LACC1 UQCC6 PLEKHB2 LUC7L3 APPL2 HAPLN3 BMP1 SEC11A THEM4 TMCC1 ZNF195 RBM41 RPRD2 PTS CANX FAHD2A PRPF40A CDCA7 SRSF3 ANKRD49 NDUFAF7 DDX3X TMEM234 TMEM94 GSK3B SLC9A8 IDH3A SPTLC1 NKTR GTF2H2C VPS29 CELF1 LSM14A DNAJC7 PSMC5 NOD1 MRPL55 ADGRL2 CREM WARS1 MYCBP2 CSRP2 KXD1 EAPP SNRK RBSN GINS3 MTERF4 TRERF1 SPOP MAP3K4 DLGAP5 VPS26C ZNF227 ZNF875 CCDC18 SNU13 CBLB ARHGAP21 NDE1 OS9 RHOT1 FHL2 PDK3 WNK1 KCTD20 MLLT3 PEX26 CSNK2A1 PRPF3 ATP6V1H FAM222B NDUFA3 DZIP1 TMEM70 ZCCHC10 MTMR10 AGRN ZFR COG2 AGAP6 NOL9 LAS1L PDE8A ENPP5 ADGRB2 XKR8 ENOPH1 ARHGAP8 NQO2 ESRP1 GSS PRPSAP2 SMARCAL1 PHLDB2 KLHL2 CARM1 MAX R3HDM4 DOP1A NT5C2 ARID4B ZNF516 AKT1 HNRNPA2B1 ECD RAB1A MUTYH EME1 COL13A1 MSRB3 DIS3 GADD45A FBXW11 MPST RPS9 TFAM VEZT IKBIP ZNF655 ANKRD6 FAM219B ENDOV GMFB KDM4C HM13 ALOX12B ABI2 PGLS DPYSL4 PAM AKIP1 ELP2 CENPT ZNF280D NTPCR ZSCAN20 MON2 FNIP2 RBM6 NREP CDC25B COPS5 NDUFS4 FKBP7 TRMT11 CCT2 CENPX ZSCAN31 CAMTA1 COG7 PIGP CCDC91 GTF3C2 GNG2 TPCN2 SPECC1L FAM13B ARHGAP26 FAM227B HNRNPM FRMD5 UBXN8 SUOX PACSIN2 ARHGAP39 HTRA2 KRIT1 ZNF615 ZC3H13 SLC39A9 UBFD1 IFT172 SLC4A7 PRKAG1 RBM23 MPHOSPH9 FBXO28 NUF2 TUSC2 CRTC1 KLHL8 EIF3E MTA1 ST3GAL5 EPHA10 SEPTIN2 ASL SLC35F5 LAMP2 YIF1A SKA2 ZC2HC1A PAQR3 ZFAND1 FERRY3 TMEM192 HEATR3 DCTD NDUFS1 TEX30 BIRC5 BANP PPIL6 PNISR PDK1 NAA16 PFKP DEK MAGIX RIF1 PARL ANKS3 EIF3L MICOS10-NBL1 IMMP1L SETD6 EWSR1 VPS51 UAP1 SEC22C VCL MAPK9 SRSF6 PYCR1 CSNK1E GET1 MTNAP1 NUSAP1 CD320 PRKAA2 SAAL1 NCOR1 U2AF1L4 OXNAD1 HNRNPD SAXO6 UBA2 BTF3L4 CNOT8 ANAPC16 SLC66A2 MMS22L DCLRE1C CENPC CAPN7 HNRNPH1 CBY1 ZNF559-ZNF177 VWDE FUS DCTN4 ADAMTSL5 CDKN3 PXMP2 POP4 TBCE TMEM117 IST1 ABCA5 CEP57L1 FIP1L1 SHMT2 DCLRE1B SETD4 SF3B1 CDK16 ETS2 CHD8 PREPL AGTPBP1 ACIN1 LRR1 CLN6 ECHDC1 LARP4 APTX POLG2 PSMD6 CYP27C1 ZNF559 RSRC2 ZBTB38 EFR3A RAPGEFL1 TGIF2 DDX5 THOP1 ZBTB21 EIF3M MCM8 FNBP4 RDM1 SLC44A3 SRSF1 GATC NADK HNRNPR C2CD5 PKD1 ZNF691 SZRD1 UBL7 MECP2 ABHD14A ZNF207 HNRNPAB TMEM116 MYO1B NPHP4 ZBTB7B EEF1D MAP3K7 SFXN1 ARFGAP1 RLIG1 ZC3H4 COBLL1 LARP1 SMC6 TIMCC MTHFD1 NEIL3 NFIB TNRC6C CCND3 MCOLN3 GRB10 ZSWIM7 ATAD3B FDPS CHCHD7 CCNL2 MARK3 CHTOP IDI1 BPTF SCMH1 PRC1 ANO4 CXXC1 SAP30BP MTIF2 NEDD4L ZNF714 NOP56 MACROH2A1 PPP4R1 TPRKB SNX15 CLK4 EMSY MATR3 MTCP1 SYNE4 OPTN CDC16 RBM25 PAK1IP1 ANKRD12 RBM4B ZNF711 MARCHF8 ADPGK PRP4K ARHGEF1 ACADSB DPM1 AK2 SMAD4 DMAC2 TCTN1 CADM1 HDAC7 ZNF266 SLC44A1 ZFAND6 LGALS8 BCOR NONO KIF23 PPP1R1C ARHGAP17 UBP1 KIAA0586 MMAB CC2D1B RPL17 DBR1 HMGN3 UBTF UNK TPP2 FBXO38 PSAT1 TERF1 DCAF6 DUSP16 FGFR2 ISYNA1 GOLIM4 ARMC9 SAT1 BCLAF1 PHF20L1 WHR1 SPG7 GART ALKBH3 MLH1 TMEM106C TOP3B SMARCC2 ACOT9 DNAJC19 RPS24 FLNA GEMIN6 ATM BRD8 ZNF778 TRIM59 CARS2 TET1 FASTK KMT2D PPM1A PRKAA1 SMG7 EZH2 PIEZO1 RUFY3 PHF11 TMBIM6 GOLGA4 CAPS2 PRRX1 DNM2 SREBF1 TES PTPMT1 PREB RAB25 DMKN KHDRBS3 UCK2 ORAI2 TBX18 ZNF529 GLUL INTS6L CHD6 NDRG1 TRA2B BORA SLC29A1 DEMA1 BLOC1S5 SAMD4B NDUFV3 SRSF7 TWF1 CAPN15 DRC4 NARF TIAL1 SMC4 CR2 ECT2 NDUFS2 UBE2T MARK2 ARID1B ILF3 AGTRAP CENPU NOP58 TRIM41 SON POLDIP3 CASK GCFC2 METTL27 SLC66A3 SGSH CHKA OPA1 CDKL3 PXYLP1 HNRNPDL ACAP3 RBM39 NDRG2 YWHAZ SEC61A1 ACSS1 FOXP2 GUK1 KCTD15 MBNL1 ZNF618 LATS1 EIF2AK3 AFF4 SH3YL1 ARPC4 PPP3CB NDUFAF5 SKP1 POGLUT1 RIMKLB XRCC3 PPFIA1 RBM34 NOL8 SUN2 KIF9 ITGB3BP ZNF611 PAIP1 MVK KDM6A RAD52 EBF3 ADCY6 GALNT11 ASCC1 CHRNA7 EIF3K SYTL1 ANKRD26 CDIN1 ACSL3 RTKN2 UBE2V1 SRRM2 TIMMDC1 FBXO9 MRRF ATE1 CFAP119 BBS4 ZNF3 CDK5RAP2 APLP2 LRP12 ZNF300 SNRPA1 EIF4H POLE2 ELOC UBXN2A RBM3 TCOF1 UBA1 HLCS TMC6 ZNF7 ARL13B ABHD11 ASPSCR1 ERP29 MRPL48 PISD PSAP TRMT2B DDX46 ZNF92 ABRAXAS1 PATL1 TDP1 TET3 RAB9A SLC35B3 ZBTB1 ABCC10 THTPA PUF60 COPS3 TBC1D2B RAD51D ZNF678 NEU3 DHX9 METTL13 FAM234A AURKB DNAAF2 EOLA2 PBX3 THOC5 PIGF MAPK12 RCOR3 HLA-DQB1 STX16 TMPO ZNF707 MKI67 CRIM1 SLC25A23 BTBD3 PIGH NSG1 MRPS28 MOK PER1 CHN1 NDUFAF6 CHEK1 PCBP2 TRMO DOC2A ZMPSTE24 RBM5 TBL2 GATD1 INO80E NPC1L1 DCPH1 PPIL3 EML6 DEDD2 BRD2 INTS3 EXOC6 PLEKHG2 SECISBP2L ZNF639 MAGOHB CERT1 SCRIB ZBED8 ERCC2 SEC31B SNRNP70 SCOC PAM16 PI4KB EIF4A2 MED17 AFF3 LOXL3 NUP54 NAXD EEF2KMT USP10 FMR1 RTN3 ALG9 RFC5 U2AF2 COA4 C1orf35 MYO19 EFCAB13 PRELID3B INSIG1 NPEPPS CLDND1 FCGRT FAM133B SPOUT1 CFAP68 SAT2 ATP5F1A STIM2 NUP85 FNTB TNIK ISL2 SETD5 DCUN1D4 ADA RPL7L1 ABHD6 FKBP10 GRB7 TEDC2 FAAP20 CDAN1 METTL26 OARD1 TRNAU1AP SYT14 COCH SYCP2L RUFY1 FGFR1 POLB NME4 SLC35D4 DTYMK DPY19L2 ATG9A ING3 TTC33 HLA-DMB CD99L2 FN3KRP TPM1 N4BP2L2 UBE3A VPS41 NUCB2 VAPB MROH1 DMAC2L PARP8 CHAF1A EXOC7 BDH2 ELMOD1 BECN1 TUFT1 ITGB1BP1 FGFR1OP2 ASNS MTRF1 MORF4L2 RPE TRA2A RSRP1 SRP9 MOV10 CPNE1 C6orf141 P4HA1 ZBTB49 ZC3H18 DALRD3 VPS13D DROSHA ARIH2 CNOT2 CIAO3 ZNF394 DUS2 IP6K1 SMARCA1 WDR73 PWWP2A ELL2 ZNF782 THNSL2 HLA-F NKD2 MYO5A SPTAN1 HFM1 MRPS18C USP8 CDC45 PPP4R3B SRSF2 HDAC1 STK25 USP32 PALM2AKAP2 ACYP1 WRAP73 TRIP6 ZNF527 ST3GAL1 DNAJC10 CTNS EFCAB14 TSPAN4 WDR35 SNAPIN GPS1 FANCL SLC38A2 CAST GPBP1 TEAD2 MCM3 PPFIA2 RALY DDX17 ZKSCAN8 RNF8 URI1 SGCE MICU3 SNRNP25 CDC25A RANGAP1 VCAN PPP2R3C HMGN1 ANAPC10 ARHGEF12 HMMR ARSJ BAG6 UNC119B YWHAB OFD1 VPS13A TTLL7 UCHL5 KAT5 LRRC75B APIP ERCC8 MFSD12 INF2 CDK7 NEMP1 MATK WAC CTNNBIP1 MYO5B DGUOK FUZ NDUFA5 TMEM126A MAZ CEP57 HPS1 TSNAX KTN1 BAIAP2 UBE2G2 TM9SF3 RNF10 POU6F1 C4orf36 CCDC34 ZBTB24 NR4A1 MRPL1 METTL6 FLRT3 PIKFYVE FAM193B TIPIN DDB2 COMTD1 ANKRD37 ZNF507 CUTC FAHD2B FUBP1 XRN1 GFM1 C11orf58 MAPK8 SREBF2 POLA1 DCUN1D5 SLC38A9 MYO5C GUCD1 NRN1 FLVCR1 DAZAP1 ISOC2 FIGNL1 ASPM TCERG1 ATAD5 TARBP2 BCAS3 SLC4A11 MGME1 ASPH FRG1 CMC2 SPATS2L USP15 DPH7 HOMEZ ANKMY1 ESYT2 GBA2 UQCRB PPP1R35 PCM1 PROSER1 ECHDC2 RDH13 MEGF8 MIX23 IFT20 TOP1MT FANCM NEXN HYAL3 BUD23 MAN2B2 ELAVL2 NUMA1 TATDN2 HSF4 DNM1L ZNF326 SCN5A POLG CGREF1 CSPP1 QARS1 HGS C1orf52 ERLEC1 ABCD4 CANT1 PRDM2 RNF34 EXOC1 SUPT20H TSFM ZC3H14 ATP5F1C PKM MRPL46 PACRGL MARCHF7 CEP164 SF1 IRAK1BP1 SLC50A1 AKAP8L PLEKHH1 PNPLA6 ANKRD10 MBIP CALD1 VPS39 CRAMP1 CWC25 IL17RE XPO1 GSDMB HMGCS1 AP1S2 UBXN6 WDR45B CHMP2B APPL1 BTN2A1 NSD2 POFUT2 ATP9B MICAL3 CTNND1 MAP4K2 METTL22 MELK DESI2 SLC25A29 MTFR1L TRMU EAF2 VAPA EPB41 PWWP3A SDR39U1 HNRNPC TM2D3 WDSUB1 TRIM16 THUMPD1 DCAF4 DIP2B PLD3 UBE2R2 PILRB UCHL1 OSBPL6 MAD2L2 DDX39A SYNGR2 TRIM11 SRRT HNRNPA1 LUC7L ATP13A3 AFMID PVR NAP1L4 FANCA ERVK3-1 LMAN2L WDR90 ANKRD9 RCC1 PRRC2C TBC1D32 FGGY UBE2A MARVELD2 SRSF11 PUSL1 RPUSD3
